Paper: PMC12216134
Gene lists read by software from the paper's tables and supplementary files (Rummagene). Names were converted to human gene symbols, whatever the organism studied; row order is not kept.

Column: 41467_2025_59671_MOESM4_ESM.xlsx-Sheet1-Unnamed_75
Genes (19): ADGRL3, ATG2B, CNBD1, DLEU7, DNAH14, DSCAML1, EML5, KCNMA1, KLF10, MKLN1, MMS22L, NAALADL2, NELL1, NXPE1, NXPE4, RASGRF2, RBM7, REXO2, TMTC1
